Paper: PMC10932093
Source: Rummagene, which extracts columns of genes from supplementary tables. Genes are given as human symbols even where the study used another organism, and not in the table's order.

Column: ijms-25-02615.nxml-Table_2-HSP_Designation; ijms-25-02615.nxml-Table_3-HSP_Designation
Genes (19): AP4B1 AP4E1 AP4M1 AP4S1 AP5Z1 ATL1 C19orf12 CAPN1 CYP2U1 KIF1A KIF1C KIF5A L1CAM SPAST SPG11 SPG7 TFG USP8 ZFYVE26

Column: ijms-25-02615.nxml-Table_2-Gene
Genes (20): AP4B1 AP4E1 AP4M1 AP4S1 AP5Z1 AR ATL1 C19orf12 CAPN1 CYP2U1 CYP7B1 KIF1A KIF1C KIF5A L1CAM SPAST SPG7 TFG USP8 ZFYVE26

Column: ijms-25-02615.nxml-Table_3-Gene
Genes (19): AP4B1 AP4E1 AP4M1 AP4S1 AP5Z1 ATL1 C19orf12 CAPN1 CYP2U1 CYP7B1 KIF1A KIF1C KIF5A L1CAM SPAST SPG7 TFG USP8 ZFYVE26
